Source: Rummagene, which extracts columns of genes from supplementary tables. Genes are given as human symbols even where the study used another organism, and not in the table's order.

Genes (178): ABCA1, ABCA10, ABCA6, ABCA8, ABCA9, ABTB2, ACKR2, ADAMTS10, ADAMTS3, ADAMTS4, ADD2, ADM, AKR1C1, AKR1C2, AKR1E2, ALDH1A1, AMIGO2, ANO3, APOL1, ASB2, ATP6V0D2, ATP8B1, ATXN7, BEND7, BMERB1, CADM1, CCL2, CD163, CD84, CD86, CDCP1, CEACAM6, CEMIP, CKM, CLEC5A, CLEC7A, CLIP4, CNTF, COL4A1, COLGALT2, CPNE4, CPVL, CR1, CSF1R, CTXN1, CYB5R2, CYP19A1, CYP1B1, CYTIP, DNAJA4, DOCK4, DPYS, EGFL8, EMP1, ENPP2, EPB41L3, ERV3-1, ESRP1, FEZ1, FLRT1, FMN1, FN1, GHR, GLIS3, GPBAR1, GPR183, GPR63, GPR82, GRM1, H1-2, H2BC26, HCK, HK3, HMCN1, HP, HS3ST3A1, HUNK, IER3, IGFBP5, IL4I1, IRAG1, ITGAM, ITGAX, ITGB8, JAML, KCNJ2, KIF13A, KREMEN2, KRT17, LANCL3, LILRB1, LINC02798, LOC728743, LOXHD1, LPL, LRRC25, LSP1, LTBP1, LYZ, MAFB, MGAM2, MMD, MMP8, MMP9, MPV17L, MPZL3, NAV1, NCF2, NID1, NIPAL4, NPY, NRP1, PCED1B, PDE1B, PDE1C, PDE3A, PLEKHH1, PLEKHH2, PLXDC2, PM20D2, PPBP, PPP1R26, PROCR, PTAFR, PTGER1, PTGES3L, PTPRH, PTPRZ1, RAB27B, RBP4, RGS3, RIN2, RNF157, ROS1, S100A8, S100A9, SAMSN1, SCD5, SEMA3C, SEMA3D, SERHL2, SERINC2, SERPINA1, SERPINB2, SERPINE1, SHE, SHISA4, SIGLEC1, SIX2, SLC1A3, SLC9A7, SLC9C2, SMAGP, SNPH, SNX7, SSTR2, STC2, STYK1, TEAD2, TEAD3, TGM2, TGM5, THBS1, TMEM156, TMT1B, TNFAIP8, TNIP3, TP53I11, TRANK1, TRPM1, TRPS1, TXNDC5, TYROBP, TYRP1, UGT3A2, UPB1, VCAN, ZFP36L1
Column: 41375_2021_1307_MOESM1_ESM.docx-0-Ensemble_Name
Caption: has been declared to the Ministry of Higher Education and Research (DC 2008-307 collection **1**)  SUPPLEMENTAL MATERIAL, FIGURES AND TABLES

Genes (177): ABCA1, ABCA10, ABCA6, ABCA8, ABCA9, ABTB2, ACKR2, ADAMTS10, ADAMTS3, ADAMTS4, ADD2, ADM, AKR1C1, AKR1C2, AKR1E2, ALDH1A1, AMIGO2, ANO3, APOL1, ASB2, ATP6V0D2, ATP8B1, ATXN7, BEND7, BMERB1, CADM1, CCL2, CD163, CD84, CD86, CDCP1, CEACAM6, CEMIP, CKM, CLEC5A, CLEC7A, CLIP4, CNTF, COL4A1, COLGALT2, CPNE4, CPVL, CR1, CSF1R, CTXN1, CYB5R2, CYP19A1, CYP1B1, CYTIP, DNAJA4, DOCK4, DPYS, EGFL8, EMP1, ENPP2, EPB41L3, ERV3-1, ESRP1, FEZ1, FLRT1, FMN1, FN1, GHR, GLIS3, GPBAR1, GPR183, GPR63, GPR82, GRM1, H1-2, H2BC26, HCK, HK3, HMCN1, HP, HS3ST3A1, HUNK, IER3, IGFBP5, IL4I1, IRAG1, ITGAM, ITGAX, ITGB8, JAML, KCNJ2, KIF13A, KREMEN2, KRT17, LANCL3, LILRB1, LOXHD1, LPL, LRRC25, LSP1, LTBP1, LYZ, MAFB, MGAM2, MMD, MMP8, MMP9, MPV17L, MPZL3, NAV1, NCF2, NID1, NIPAL4, NPY, NRP1, PCED1B, PDE1B, PDE1C, PDE3A, PLEKHH1, PLEKHH2, PLXDC2, PM20D2, PPBP, PPP1R26, PROCR, PTAFR, PTGER1, PTGES3L, PTPRH, PTPRZ1, RAB27B, RBP4, RGS3, RIN2, RNF157, ROS1, S100A8, S100A9, SAMSN1, SCD5, SEMA3C, SEMA3D, SERHL2, SERINC2, SERPINA1, SERPINB2, SERPINE1, SHE, SHISA4, SIGLEC1, SIX2, SLC1A3, SLC9A7, SLC9C2, SMAGP, SNPH, SNX7, SSTR2, STC2, STYK1, TEAD2, TEAD3, TGM2, TGM5, THBS1, TMEM156, TMT1B, TNFAIP8, TNIP3, TP53I11, TRANK1, TRPM1, TRPS1, TXNDC5, TYROBP, TYRP1, UGT3A2, UPB1, VCAN, ZFP36L1, ZNF117
Column: 41375_2021_1307_MOESM1_ESM.docx-0-Gene_symbol
Caption: has been declared to the Ministry of Higher Education and Research (DC 2008-307 collection **1**)  SUPPLEMENTAL MATERIAL, FIGURES AND TABLES

Paper: PMC8205207
